Paper: PMC9682336
Gene lists read by software from the paper's tables and supplementary files (Rummagene). Names were converted to human gene symbols, whatever the organism studied; row order is not kept.

Column: main.pdf-1-Gene; main.nxml--Gene
Caption: were identified to associate with autoimmunity by the combined search, which is shown in **Table 2**  15 TWAS-identified genes associated with hypertension in four tissuesLeft VentricleGFPT1RBM6ZNF589HLA-DRB5UHRF1BP1NEIL2NSUN6SFXN4TNNT3LYZTMEM116CDC16EXOSC6CRLF3ZNF100
Genes (15): CRLF3 TNNT3 LYZ NSUN6 NEIL2 RBM6 BLTP3A SFXN4 GFPT1 CDC16 EXOSC6 ZNF100 HLA-DRB5 ZNF589 TMEM116
